Paper: PMC9334325
Gene lists read by software from the paper's tables and supplementary files (Rummagene). Names were converted to human gene symbols, whatever the organism studied; row order is not kept.

Column: main.nxml--Gene_name
Caption: over the control group. The sequences for forward and reverse primers are listed in **Table 2**  Primers used for qRT-PCRSOD1GPX1CATGLRXGSRPRDX3β-actin
Genes (6): CAT, GLRX, GPX1, GSR, PRDX3, SOD1
